Paper: PMC13602225 (part 13 of 14)
Source: Rummagene, which extracts columns of genes from supplementary tables. Genes are given as human symbols even where the study used another organism, and not in the table's order.

Column: mmc8.xlsx-Sheet1-Unnamed_14
Genes (489): ABHD12 ABHD14A ACD ACHE ACO1 ADRM1 AFF4 AGA AGFG1 AGT ALDH1A1 AMACR ANKRD11 ANKS1A ANXA10 AP1M1 AP2A2 AP3B1 AP3D1 APOBEC3F ARAF ARF1 ARF4 ARF6 ARFGAP1 ARFGAP2 ARFGAP3 ARFGEF3 ARL15 ARL5B ARL8A ARMCX2 ARX ASPH ATF3 ATF4 ATF7IP ATN1 ATOX1 ATP1B1 ATP6V0E1 BACC1 BAK1 BCL2L1 BCL6 BCL7B BMERB1 BMF BMP5 C11orf58 C14orf132 C3orf52 CADM4 CAMSAP3 CARHSP1 CASK CBFA2T2 CBX4 CCDC9 CCDC92 CD200 CD47 CD99L2 CDC34 CDC37 CDC42EP3 CDCP1 CDK18 CELF1 CEP63 CGN CHD2 CHD4 CHKA CKB CLCN7 CLOCK CLPTM1 CLSTN1 CLSTN3 CMIP CMTM3 CNIH1 CNPPD1 CNPY3 COQ9 COX10 COXFA4L3 CPEB2 CPQ CPSF2 CRK CRYBA2 CSRP1 CTNND1 CTNND2 CTSZ CXCL16 CYB561 CYB5B CYTH3 DAGLA DAP DCAF5 DCP1A DDRGK1 DDX23 DHCR7 DKK3 DNAJA3 DNALI1 DNASE2 DNTTIP1 DOK6 DPF2 DPP4 DRAP1 DSG2 DSP DYNLL2 DYNLT1 E2F4 ECH1 EDEM2 EFR3A ELAPOR1 ELF3 ELK4 EMC9 EP300 EPS8L2 ERBB3 ERG28 ERGIC2 ERGIC3 ERP44 ESD ESYT1 EWSR1 EZR F10 FADS1 FAM174B FAM219A FAM234A FAM53C FBRS FGD4 FGFR2 FOXA1 FOXP1 FOXP4 FURIN FXR1 FXYD3 G3BP2 GBA1 GCG GGA2 GLA GLS GLUD1 GLUL GLYATL1 GMDS GMPPB GNL3 GOLT1A GOPC GPBP1L1 GPKOW GPR142 GPRC5C GPRIN1 GSN GSTK1 GTF2F1 GUK1 H1-10 H1-2 HES1 HES4 HEXIM1 HIRA HMG20A HMGCS1 HNF4A HNRNPDL HSD17B10 HTATIP2 HYAL2 ID1 ID3 ID4 IFITM2 IGFBP3 IGSF8 IL6R ILF2 INPPL1 IRX1 ISG20 ITGB5 JPT2 JUND JUP KANSL1 KANSL3 KCTD16 KCTD2 KDM2A KDM5C KHSRP KIAA0513 KIF5B KLF4 KMT2D LAMP1 LATS1 LEMD2 LENG8 LGALSL LIMD1 LMAN2 LOXL4 LPCAT1 LPIN2 LRCH4 LRP10 LRSAM1 LSS LY6H MACROH2A2 MAD2L1BP MAF MAGED2 MAL2 MANF MAOA MAP2K7 MAP3K15 MAP4 MAPK8IP3 MAT2A MCFD2 MDM4 MED1 METTL9 MEX3C MFAP2 MKNK2 MLF2 MMP24OS MOCS2 MOGS MPDU1 MRFAP1L1 MSANTD4 MTDH MTHFR MUC3A MUS81 MVK MYO16 NAV1 NCKAP5L NDUFS4 NDUFV3 NECAP1 NEGR1 NEUROD1 NFE2L1 NFE2L2 NGDN NINJ1 NKIRAS2 NLGN2 NOVA2 NPLOC4 NR1D2 NRBP1 NREP NSD1 NSDHL NSF NSG2 NSMCE3 NUDCD3 OCLN OGFOD3 P2RX4 P3H3 PALLD PCGF5 PDE4D PDLIM4 PDXK PDZD2 PEA15 PEX19 PGAP3 PHC2 PHF1 PHF12 PIK3AP1 PITPNA PLCB1 PLEKHG6 PLEKHM2 PLIN3 PLPP3 PLPPR5 PNRC2 POFUT1 POGK POLR2A POM121 PPP1CB PPP1R37 PPP4C PRDX4 PRKCE PRKD1 PRPF38A PRRC2A PRSS8 PSMA4 PSMC4 PSMD13 PSMF1 PSPC1 PTK2B PTPA PTPN1 PTPN23 PXK QRICH1 QSOX1 R3HDM4 RANGAP1 RAP2B RAP2C RASGRF1 RAVER1 RBM10 RBM42 RBM47 RBP1 RDH11 REC8 RELL1 RENBP RGS3 RGS4 RHOB RHOG RNF114 RNF31 RNF4 RNF40 RNF8 ROCK2 RRBP1 RRP36 RTF1 RTN4RL2 RUFY3 S1PR2 SACK1B SACK1F SAE1 SAP30BP SAT1 SCAMP2 SCD SCG2 SCN3B SDF4 SDHB SEC24C SELENOK SERPINA10 SERPINE2 SERPING1 SERPINH1 SERTAD2 SF3A2 SFXN1 SGPP2 SGTA SH3RF1 SH3RF2 SHC1 SIN3A SLC25A11 SLC35B1 SLC35F6 SLC3A2 SLC43A3 SLC7A8 SMAD2 SMARCA2 SMARCB1 SMARCD1 SMCR8 SMTN SNRPC SNX6 SPECC1L SPINT1 SPOCK3 SPRYD3 SRCAP SREBF2 SRP68 SSR2 SSTR2 ST14 ST6GALNAC6 STAP2 STARD10 STK11 STRIP1 STRN4 STX1A STXBP1 SYMPK SYT4 SYT7 SYVN1 SZRD1 TBC1D17 TENT5C TFE3 TGFBR2 TGOLN2 THUMPD1 TIMP2 TIPARP TM2D3 TM4SF4 TM9SF1 TM9SF4 TMED1 TMED5 TMED9 TMEM11 TMEM129 TMEM167B TMEM179B TMEM185A TMEM248 TMEM63C TMEM9 TMUB1 TP53INP1 TPM1 TPP1 TRAK1 TRIM24 TSPYL1 TSPYL4 TUBGCP2 TUFT1 TXNDC15 UBAP1 UBE2G2 UBE2H UBXN2A UCK1 UCP2 USP22 VHL VMA12 VMP1 VPS25 VPS4A VSTM2L WDR82 WEE1 YEATS2 YJU2 YPEL5 YWHAG YY1AP1 ZC3H7B ZNF264 ZNF592 ZNF609

Column: mmc8.xlsx-Sheet1-Unnamed_15
Genes (60): ABCD3 ACACA AGAP1 ARL1 ATP5F1B ATP6AP2 ATP6V1A BAG1 BCAS4 BUD31 CAMTA1 CCDC124 CDV3 COX17 CYB5D2 DCTN2 DDN DICER1 DLG1 EI24 EIF3K EIF4G2 ERO1A FIS1 GINM1 GOLGA7 GRAMD1A HDGFL3 HMGN3 IFIT2 IGF2R INPP5A KLHL2 LAMB1 LMBRD1 LTBP3 MICOS13 NDUFB5 NHP2 NUDT3 OLFML3 PBX1 PCGF2 PCMTD1 PRKAR2A QSER1 RAB1B SART1 SCLT1 SEC14L1 SEZ6 SLC39A10 SSR3 TERF2IP TIMM13 TMEM258 TMSB4X TRAP1 TRIR TSPAN13

Column: mmc8.xlsx-Sheet1-Table_3_List_of_MDA5946T_DEGs_found_in_the_various_intersections_of_Figure_3D_Venn_Diagram
Genes (14): CAMK2N1 COMMD7 DCAKD ERO1A F10 GRSF1 GTF2A2 HTATSF1 MAFB NONO PRDX6 RNH1 SDCBP UFM1

Column: mmc8.xlsx-Sheet1-Unnamed_19
Genes (7): EMC10 HUWE1 MARCKSL1 PCSK1N PDZD8 RTRAF SF3B5

Column: mmc8.xlsx-Sheet1-Unnamed_20
Genes (18): ACTG1 ARPP19 ATP5MC2 ATP5ME BEX2 C19orf53 FAM222A H1-10 ISCU KRT18 LY6H MT-ATP6 PPDPF REEP5 SPCS1 SRP9 TCF25 XBP1

Column: mmc8.xlsx-Sheet1-Unnamed_21
Genes (60): ACAP3 ACP1 ADIPOR2 AKAP11 AKT3 AMPD2 ATP6V1G1 BCOR BEX1 CALM3 CAMSAP2 CCNC CD81 CD99 DMAC2L EEF2 EPS8L2 FAM168B FNTA GCG GOLM2 HEXA HEXB HNRNPDL HSPA1B IDI1 IFI6 ISG15 IWS1 LAMP1 MANF MAP2K2 MED25 MT-CO1 MT-CO2 MT-CO3 MT-ND2 MT-ND4 NHERF2 NOL7 NOP53 OTUD5 PCDHA4 PLCB4 PNRC1 PPP1R9B PRKACB PRKCSH PRPSAP2 PSMD11 RALA ROCK1 STX1A TUBA1B TUSC2 TUSC3 UQCR10 USF2 USP9X VAMP2

Column: mmc8.xlsx-Sheet1-Unnamed_22
Genes (6): CNPY3 DPP7 ECHS1 HEPACAM2 MMGT1 PSMD7

Column: mmc8.xlsx-Sheet1-Table_4_List_of_MDA5627_DEGs_found_in_the_various_intersections_of_Figure_3D_Venn_Diagram
Genes (33): ABHD16A ATP5IF1 BEX2 CBX6 CFL1 CSNK1E DNAJC5 EIF1 EIF6 GOLM2 HSP90B1 JAZF1 LINGO1 MAGED2 MAPK13 MT-ND5 MTCH1 MYO18A NDUFA5 NDUFB1 NDUFB11 OTUD5 PNRC1 PSMD11 RAD23A REEP5 SCFD1 SLC25A5 SPATA20 SST STT3A TUSC3 UFM1

Column: mmc8.xlsx-Sheet1-Unnamed_28
Genes (13): ASS1 ATP5MC2 BTG2 CCNL2 CD99 DUSP3 EIF1B HEPACAM2 HEXB MAPK3 MT-CO1 SEPHS2 WSB1

Column: mmc8.xlsx-Sheet1-Unnamed_29
Genes (33): ACTB ACTG1 ADAR ADCY2 ARL6IP4 ARPP19 ATP6V1G1 C19orf53 CAMK2N1 CD81 ENO2 F10 FUS GRSF1 IARS2 ISCU JUP KIF12 KRT18 LENG8 MT-CO2 NDUFC2 NONO PSMF1 PTMS RNF11 RNH1 RTRAF SERF2 SERPINF2 SRP9 SRPRA UBE2D3

Column: mmc8.xlsx-Sheet1-Unnamed_30
Genes (43): ALDH9A1 ANKRD11 ARMCX3 BSG C11orf71 CBS CLK1 CST3 DCAF7 DDRGK1 DMAC2L EIF3J EMC10 FGD4 GCG GNAI2 HOOK1 ITGA3 MANF MARCHF8 MLLT6 NME3 PIP4P2 PLCXD1 PPDPF PSMC2 RNF187 ROCK1 RRBP1 SELENOK SLC39A14 SMAD2 SNRPB2 SPCS1 TBL1X TGOLN2 TIAL1 TIMM8B TMED4 TMEM181 TRIM9 TTC5 ZC3H15

Column: mmc8.xlsx-Sheet1-Unnamed_31
Genes (89): ADGRL1 AKAP11 ALDH1A1 APH1A ARRDC3 ARRDC4 ASAH1 ATF3 ATP9A CALCOCO2 CALM1 CCT6A CD276 CHKA CLSTN3 COX4I1 COX6C CYB5R3 DNM2 DUSP1 DUSP10 ECHS1 EIF4A2 EIF4B ELF3 ESD ESYT1 EZR FBXO2 FNIP2 FOS FOXA1 GNG10 GSTP1 GTF2A2 H1-0 HNRNPDL HSP90AB1 ID1 JUN JUND KIF1A LLGL2 LRP11 LY6H MAN1A1 MARCHF6 MEX3D MFAP2 MT-ATP6 MT-CO3 MT-CYB MT-ND3 MTG1 MXRA7 NDFIP1 NDUFV3 NUCB1 OBSL1 P4HB PCSK1N PDIA3 PFN2 PIGT QPRT RAB10 RAP2B RASD1 SHC2 SLC25A46 SPG7 SYT7 TAF10 TASOR TCF25 TIMM9 TM9SF2 TMEM256 TMUB1 TRAF4 TTC3 TUBA1B TUBGCP2 UBL3 UNC5C USP22 WDR74 WNK1 ZFP36

Column: mmc8.xlsx-Sheet1-Unnamed_32
Genes (11): CD63 CLU CYSTM1 DPH3 EXOSC4 GNPAT LHPP MANSC1 MMGT1 SLC29A1 TCEAL2

Column: mmc8.xlsx-Sheet1-Table_5_List_of_MDA5946T_DEGs_found_in_the_various_intersections_of_Figure_3E_Venn_Diagram
Genes (384): ABAT ABL1 ACAP3 ACAT1 ACTR1B ADAM9 AHDC1 AKIRIN1 AKT1 ALDH1A1 ANKRD11 AP1S2 AP2A1 AP3D1 APIP APP ARAP1 ARHGDIA ARHGEF10L ARHGEF7 ARID3A ARL1 ARL5B ARMCX2 ARSD ASAH1 ASMTL ATCAY ATF6B ATP1B1 ATP5F1D ATP5IF1 ATP5MC2 ATP5PD BACE1 BCL2L1 BCL9L BIN1 BRD1 BRD3 BTBD2 C19orf53 C21orf58 CACNA2D1 CALM3 CAND1 CASP3 CBX6 CCDC124 CCDC8 CCDC85B CCDC92 CCNC CCNI CD276 CD46 CD99L2 CDC37 CDC42BPB CELF2 CENPB CERK CHGA CHGB CHLSN CIC CIRBP CISD2 CKAP4 CKB CLCN4 CLTB CNIH4 CNNM2 CNNM3 COBL COMMD7 COPB1 COPE COQ10B CORO1B CORO7 COX16 CXXC4 CYCS DAPK3 DBNL DCTN6 DEAF1 DENND2B DIDO1 DLG5 DMTN DNAJC3 DNAJC6 DNM2 DPH3 DSTN DVL3 EDF1 EEF1A2 EIF3J EIF4A2 EIF4EBP2 EIF4G2 EIF4H EMC10 EPB41L1 EPN1 ERC1 ERLEC1 ERO1B ETFA ETFB EVL FAM3C FASN FASTK FBRS FBRSL1 FH FIBP FNTA FOXK2 FOXN3 FOXP4 FUCA2 FUS GET1 GINM1 GIT1 GLS GNAO1 GOLGA3 GPI GPR173 GPX4 GRAMD4 GSE1 GTF2F1 GTF3C1 H1-0 H2AZ1 HACD2 HADHB HDAC2 HDGF HDLBP HMGCS1 HNRNPA0 HNRNPH2 HNRNPU HSD17B11 HSF1 HSP90AA1 HSPA5 IQSEC1 ISCU ISOC2 ITFG1 ITGB1 ITPK1 KALRN KANSL1 KCNH6 KHNYN KMT2B KMT2D KPNA5 LGALS3BP LLGL2 LMBRD1 LMX1B LRP3 LRPAP1 LRPPRC LRRN2 LSM4 LTBP3 LZTS2 MAF1 MAFB MAGT1 MAML3 MAN1A1 MAN2A2 MANEAL MANF MAP7 MAP7D1 MAPKAPK2 MARCHF4 MARCHF9 MARCKS MAVS MBTPS2 MCF2L MCFD2 MCRIP1 METTL5 MGST2 MICAL1 MICOS10 MINK1 MLST8 MMGT1 MMP24OS MOB1B MOB4 MORC2 MORF4L2 MPC2 MT-CO1 MTA1 MTCH1 MTCL2 MTCL3 MTX2 MXD4 MYBBP1A NCKAP1 NCOR2 NCS1 NDST1 NDUFA6 NDUFB7 NDUFS5 NFASC NHERF1 NKX2-2 NONO NOP53 NSA2 NUCB1 NUCB2 NUDC ONECUT2 OSTC OTUB1 PACS1 PACS2 PAPOLA PARM1 PARP6 PATZ1 PCBP4 PCGF2 PCLO PDIA3 PGLS PIGK PJA2 PLCXD1 PLEKHA6 PNPLA7 POGZ POLR1D POMP PPDPF PPIB PPP1R37 PPP6R1 PRDX3 PRKACA PRKCSH PRR12 PRR14 PRRC2A PSMA4 PSMB1 PSMB5 PSMD3 PSMG1 PTEN PTPN1 PTPRD PTS PTTG1IP PXDN PXN PYGO2 PYURF QPRT R3HDM2 RAB10 RALGDS RAP1GAP2 RBM10 RBM15B RBM42 RBM47 RERE RFK RGL2 RHEB RIMBP2 RNF14 RNF187 RNF40 RUNDC3A RUSF1 RXRA SAR1B SCAMP5 SCAP SCARA3 SCG3 SDHB SDR39U1 SEC11A SEC11C SEC24D SEC61B SEH1L SEPHS1 SERF2 SHARPIN SHC1 SHC2 SLC35B1 SLC35H1 SLC38A10 SMARCA1 SOX4 SPATA20 SPIN3 SPINDOC SPIRE2 SPTBN4 SPTSSB SRCAP SSU72 STK25 STMP1 STRN4 SUPT5H SVIP SYMPK TADA3 TAOK2 TATDN2 TBC1D9B TCEA2 TCEAL2 TCF3 TCP1 TDRP TMED5 TMEM106B TMEM167A TMEM59 TMX1 TNPO2 TOLLIP TPGS1 TRAK1 TRIM2 TRRAP TSHZ1 TSPAN3 TTR TULP4 UBAP2L UBE2D3 UBL5 UBR4 UBXN6 VAC14 VBP1 VDAC1 VEGFB VPS4A WDR59 WSB1 YIPF6 ZBED1 ZC3H7B ZER1 ZNF358 ZNF362 ZNF512B ZNF609 ZNF706 ZSCAN30

Column: mmc8.xlsx-Sheet1-Unnamed_36
Genes (46): AASDHPPT AGRN ANKS6 ARRDC3 ASNSD1 ATP5F1E ATP6V1B2 CALM1 CCNG2 CEBPZOS CLK1 COPS2 DCUN1D5 EIF1B FAM20C GPRC5C KLHL24 LIN7C MAPK1 NARS1 NDUFS1 NFIC NUFIP2 PLEKHF2 POLR2H PPP3R1 RLIM RRAGD RTL8C SCAF1 SESN1 SESTD1 SRSF3 TMEM70 TOB1 TXNIP UBE2R2 USP14 VEZF1 XIAP YIPF5 YPEL2 YTHDF2 YTHDF3 ZDHHC1 ZNF625

Column: mmc8.xlsx-Sheet1-Unnamed_37
Genes (11): ARVCF CMIP FGD1 NIPSNAP3A NME3 PILRB SNRPB2 ST6GALNAC5 TMEM176A TRAPPC9 WWOX

Column: mmc8.xlsx-Sheet1-Unnamed_38
Genes (192): ACTG1 ACTR10 ADGRL1 AGO2 AGPAT1 ALCAM AMPD2 APLP1 ARGLU1 ARMCX3 ARRDC4 ATN1 ATP5F1A ATP5MK ATP6AP2 ATP6V0B ATP9A B2M BCAP31 BRD4 BSG C18orf32 C1GALT1C1 C1QL1 CACNA1H CALM2 CAPN1 CASC3 CBFA2T2 CCNG1 CCNL2 CD99 CDC42SE2 CDK16 CELF3 CFL1 CFL2 CHPF CHPF2 CLSTN3 CMTM6 COX6C CRELD2 CST3 CYB5R3 CYP51A1 DCAF8 DDR1 DEGS1 DHX9 DNAJA1 DRAP1 DSG2 DYNLT3 EEF2 EHMT1 EIF1 ELL2 EMC7 ENSA EPCAM ESD FAM234A FBXW4 FDFT1 FXYD6 FZR1 GNAI1 GNAQ GNAZ GNG10 GNS GOLM2 GRIPAP1 H2AJ HACD3 HECTD4 HID1 HINT1 HIPK2 HMGCR HSP90B1 HUWE1 IGFBP5 INPPL1 INSM1 IRGQ ITM2B ITM2C KDELR2 KIF12 KIF1A KIF5C LAMP2 LAMTOR3 LAPTM4A LAPTM4B LENG8 LEPROTL1 LPCAT1 MAL2 MAP2K2 MAPK6 MAPRE3 METAP2 MSMO1 MYH14 MYO18A NDFIP1 NDUFA5 NDUFAB1 NDUFB4 NLK NPC2 NPDC1 NRAS OCIAD1 ODC1 OS9 PBX2 PCED1A PCSK1N PEBP1 PHF2 PKN1 PLD3 PLEKHB2 PLS3 PLXNB2 PMVK POLR2G PPP1R10 PRDX4 PRKAR1A PRPF8 PSAP PSMC2 PSMD10 PTMS PTPRF PTPRN PTPRN2 PTPRS RAB11A RAB14 RAB18 RAB2A RABGGTB RABL6 RAP1A RCN1 RSRP1 RTRAF SAFB2 SAP18 SC5D SCARB2 SDF4 SEC16A SELENON SERINC1 SERPINF2 SH3BGRL SH3GLB1 SKI SLC25A1 SLC25A33 SLC26A11 SNX3 SPPL2A STT3B TAF13 TBL1XR1 TM9SF2 TM9SF3 TMBIM6 TMED7 TOMM5 TRAM1 TSC22D1 TSPAN7 TUSC3 TXNDC17 UBA52 UFM1 ULK1 USF2 WDR13 XBP1 YWHAE ZNF516 ZSCAN18

Column: mmc8.xlsx-Sheet1-Unnamed_39
Genes (416): AARS1 ABCE1 ABHD16A ACBD6 ACSL3 ACTL6A ACTR2 ACVR1C ADA2 ADAMTS2 ADRA2A AGO1 AKR1A1 AKT2 ALDH9A1 ALG5 ALKBH5 ANKRD17 ANKRD40 ANXA5 AP2B1 ARCN1 ARF4 ARFGAP3 ARHGEF1 ARL6IP5 ARMC10 ASPHD1 ATAD1 ATP2A2 ATP2B1 ATP2C1 ATP5F1B ATP5F1C ATP5PB ATP6V0E1 ATP6V1A ATP6V1E1 ATP6V1H ATRNL1 AUTS2 BAG1 BASP1 BCCIP BCOR BEX4 BEX5 BLOC1S2 BMPR1A BRSK1 BTBD1 BTF3L4 C15orf61 C2orf68 CACFD1 CADM1 CANX CAPZA1 CCDC120 CCDC47 CCM2 CCPG1 CCT6A CD164 CD47 CD68 CDC123 CDC50A CDH22 CERCAM CHCHD2 CHD3 CHST9 CHURC1 CLN5 CNIH1 COL18A1 COL6A2 COPA COPB2 COPZ1 COX7A2L CPD CPNE3 CREBZF CRMP1 CSDE1 CTSA CTSL CUL4B CUX1 CYRIB DAG1 DARS1 DCAF10 DCAKD DDX1 DDX6 DENND2A DEXI DHRS7 DIP2C DISP3 DKK3 DLD DNAJA2 DNAJB11 DNAJB9 DNAJC4 DNTTIP2 DPY30 DYNLRB1 EDEM1 EGLN1 EIF2A EIF3E EIF3M EIF4A1 EIF4E EIF5 ELOC ELOVL5 ENPP4 ENY2 ERO1A EVI5L FAAP20 FBXW5 FNDC3A GAA GAB2 GCA GCLM GFPT1 GLIS3 GNB1 GNG2 GNL3 GOLGA5 GOLGA8B GOLM1 GPC1 GPKOW GSK3A GSTA4 GSTM3 GTF2H5 GUCD1 HDAC5 HERC2 HIGD1A HIPK3 HMGN3 HNRNPA2B1 HNRNPK HNRNPUL1 HOOK1 HPRT1 HSBP1 HSD17B10 HSPA13 HSPA9 HSPD1 HYOU1 ICMT IDH1 IFIT5 IFNAR1 ILK IMPACT INTS1 INTS11 INTS3 IRAK1 ISOC1 JUNB JUND KIAA2013 KIF3C KLC1 KLF10 KLHL15 KPNA1 KPNA6 KRAS LMO2 LRP5 MAGED2 MAP2K1 MAP3K10 MAP3K12 MAPK1IP1L MAPK4 MAST3 MBD3 MCL1 MCTS1 ME2 METTL9 MEX3D MIB2 MOCS2 MORF4L1 MT-ND4 MTMR6 MVB12A MVD MYL6B NAA15 NAV3 NCKAP5L NCOA4 NDUFA1 NDUFB11 NDUFB3 NDUFB9 NEO1 NFE2L2 NFKBIL1 NHP2 NIBAN2 NKX6-1 NOL11 NR3C1 NSMF NUMBL NUS1 OLA1 OPA1 ORMDL1 PCMT1 PCYT2 PDCD4 PDHB PDIA6 PET100 PFN2 PGRMC2 PIGP PINK1 PITPNM1 PLXNA3 PLXNC1 PMAIP1 POLR2B PPP1CB PPP1R9A PPP2CA PPP2R2A PPP4R3A PPP6C PPP6R2 PPT1 PREPL PRKRA PRPF39 PRPF40A PRSS22 PSKH1 PSMA2 PSMB2 PSME1 PSME4 PSMF1 RAB1A RAB5A RAD21 RAD51D RAP2C RBFOX2 RBL2 RBM23 RBM6 RBM7 RELL1 RFX6 RNF128 RNF2 RPP25 RTN3 S100A11 SAP30L SART1 SCCPDH SCFD1 SCGN SCOC SCYL1 SDC3 SDK2 SEC22B SEC61A1 SEC63 SEL1L SELENOF SELENOI SEMA6A SENP6 SEPTIN5 SF3B5 SFT2D2 SGSM2 SGTA SH3YL1 SLBP SLC17A5 SLC25A11 SLC25A23 SLC2A1 SLC30A7 SLC33A1 SLC35F5 SLC36A4 SLC38A2 SLU7 SMARCA5 SMIM7 SNRPE SNU13 SOAT1 SORBS2 SPATA13 SPINT1 SPTBN1 SRF SRI SRP19 SRP54 SRP72 SRPRB SSR1 SSR3 SST STAT6 STK40 STT3A SURF4 SYT4 SYTL1 TAF7 TAF9 TBL1X TCEAL9 TDP2 TECPR1 TFRC THAP5 TIMM17A TM2D3 TM7SF2 TMED1 TMEM126B TMEM128 TMEM14A TMEM183A TMEM184C TMEM230 TMEM50A TMEM9B TMSB10 TMUB1 TNIK TNKS2 TOMM70 TP53INP2 TPD52L2 TRAF7 TRAPPC4 TRIM41 TRIQK TRMT10C TSNAX TSPAN13 TSPAN17 TTYH3 TUBB3 UBA2 UBB UBE2G1 UBE3A UBE4B UBL3 UBP1 UCP2 UGDH UNC5A UQCRC2 USO1 USP9X VAMP7 VARS1 VIRMA VLDLR VMA21 VMP1 VPS54 WDR24 WDR83OS WSB2 YBX1 YIPF4 YPEL3 YWHAQ ZBTB10 ZBTB20 ZBTB46 ZFHX3 ZFR ZMPSTE24 ZNF146 ZNF260 ZNF428 ZNF639 ZNF652 ZNF783 ZNF791

Column: mmc8.xlsx-Sheet1-Unnamed_40
Genes (363): AAMP ABCA2 ABCA3 ABCD3 ABCG1 ACAA1 ACBD5 ACD ACE ACIN1 ACTB ACTN1 ADD3 ADGRG1 ADIPOR1 AFF1 AGA AGAP1 AIG1 ALDH3A2 ALPK3 ANAPC16 ANKRD10 AP1B1 ARID3B ARL2 ARL6IP4 ASAP1 ASB1 ATP2A3 ATP6AP1 ATP6V1D AURKAIP1 BAZ2A BAZ2B BCAM BCAR1 BCAR3 BCL2L2 BCL7C BCL9 BICDL1 BKGD BLTP2 BRD2 BRMS1 BSDC1 BSN C1orf122 C6orf120 CADM4 CADPS CAMK2N1 CAMSAP3 CAMTA2 CAPNS1 CAPZA2 CAPZB CBX4 CCAR2 CCDC28B CCDC6 CCT8 CDIP1 CDIPT CDS2 CEP15 CEP20 CEP350 CHCHD10 CHD4 CHMP1B CILK1 CLASRP CLCN7 CLPP CLPTM1 CNPY3 COA4 COL27A1 COL4A5 COL6A1 COMMD9 CPEB2 CREBBP CRYZ CTBP2 CTBS CTDSP1 CTNNBIP1 CYB5A DAB2IP DAP DCAF7 DCTN1 DDAH1 DMWD DNAJC5 DNASE1L1 DOCK6 DPP4 DRAM2 DTX3 DUSP26 DVL1 DYNC1H1 ECSIT EEF1G EIF6 ELFN2 ELOA EPS8L2 ETS2 EVA1B FAM171A2 FAM177A1 FAM193A FAM219A FAM222A FARP1 FARSA FBLN7 FBXL15 FLCN FLOT2 FLYWCH2 FOXA2 FOXP1 FTH1 GBA1 GGA2 GIGYF1 GNA11 GNG4 GPRASP1 GSTO1 GTPBP6 H1-10 H2BC21 HAGH HAGHL HCFC1R1 HEXIM1 HIRA HNF4A HNRNPA3 HOPX IDUA IGF2BP2 ILF3 IP6K1 IRF2BP1 IRF2BP2 IRX1 IRX2 KCMF1 KDM4B KDM4C KDM5C KDM6B KLHDC2 KLHL36 KTN1 LASP1 LCLAT1 LDB1 LEPR LIN7B LLGL1 LMAN2 LONP1 LRIG1 LUC7L2 MACROH2A2 MAML1 MAN2B2 MAOA MAP6 MAPK3 MAPK8IP1 MAPRE1 MAX MCOLN1 MDH2 METTL26 MGAT4B MID1IP1 MIMS2 MINPP1 MLXIPL MMUT MOV10 MPRIP MROH1 MSI2 MTFR1L MTOR MTSS2 MVB12B MYG1 MYH10 MYO1D NAA60 NADK NALF2 NAT14 NAV1 NBR1 NCALD NCAM1 NCOR1 NDUFV1 NECTIN1 NEUROD1 NFE2L1 NFU1 NKIRAS2 NOL4L NOP14 NR2C2 NR2F6 NUMA1 OCLN PAK2 PAK6 PBX1 PBXIP1 PCBD1 PCDH17 PCGF3 PCNT PDE3B PDK3 PDZRN3 PHF12 PIGQ PIGS PIP4K2B PKIG PLCB4 PLEKHA1 PMF1 POFUT2 POLDIP3 POLR2A POMGNT1 POR PPP1R15B PRCC PRDX6 PROC PRPF19 PRPF31 PSMA7 PTGES2 PTPN23 PUM1 PWWP2A RAB13 RAB17 RAB26 RAD23A REEP2 RETREG2 RGL3 RMND5B RNF10 RNF113A RNF44 RNPEP RNPS1 RTN4RL2 RYR1 SAE1 SAFB SARM1 SAT2 SCD SCMH1 SCRIB SECISBP2 SEPTIN8 SERPINI1 SESN3 SETBP1 SF3A2 SGSM3 SH3BP5L SHB SHISA5 SLC25A39 SLC25A5 SLC29A1 SLC29A4 SLC35E1 SLC35G2 SMARCB1 SMIM30 SND1 SOS2 SOX13 SPATC1L SPG7 SPTBN2 SRPRA STARD10 SUGP2 SUN2 SYP SYPL1 SYT7 SZRD1 TACC2 TBCC TCEAL3 TCN2 TCTN1 TDG TERF2IP TESK1 TFE3 TGOLN2 THAP11 TMA7 TMBIM4 TMEM130 TMEM175 TMEM178B TMEM259 TMEM50B TMEM68 TNR TNRC6A TRIM27 TRIR TSHZ2 TSPAN6 TTC14 TUBA1B TUBB2A TXNDC11 UBE2O UBXN1 UNC80 USP16 USP22 USP34 VAMP2 VEGFA VPS28 VPS39 VPS52 VTA1 VWA5B2 WASHC4 WIPF2 XKR7 YWHAG ZBTB4 ZCCHC3 ZFAND3 ZFP36L2 ZFTA

Column: mmc8.xlsx-Sheet1-Unnamed_41
Genes (23): BMI1 CCDC117 CLPX CNEP1R1 DUSP6 GP1BB GTPBP4 HDHD3 HSPA4L LRBA MED10 NAA20 OFD1 PCDH1 PI4KA PLXNA2 RBMX RNF4 SLC44A2 ST3GAL1 UGCG WNT4 ZNF709

Column: mmc8.xlsx-Sheet1-Table_6_List_of_MDA5627_DEGs_found_in_the_various_intersections_of_Figure_3E_Venn_Diagram
Genes (69): ABL1 AP1G2 ARMCX3 ATP5PB BCAR1 BTBD1 C12orf75 CACNA2D1 CCNG1 CHD4 CIC CSNK1E EEF2 EIF3H EIF6 EMC10 FBXL3 GATA4 HSP90AA1 IDH1 KLHL42 LUC7L MAL2 MAN1A1 MAPK1 MARCKS MT-ND1 MT-ND6 MTCL3 MYO1C NONO NPC2 PAPOLA PARM1 PLEKHA6 PNISR PPDPF PRDX3 PTPRN2 QPRT RAB2A REEP5 RSRP1 RTN3 SETD5 SLC25A5 SLC30A8 SMIM30 SNRPN SNX3 SPG21 SST STX1A TBL1XR1 TM9SF3 TMED7 TMEM167A TMUB1 TRAM1 TUBGCP2 UBE2D3 UBL3 VASP WDR74 WIZ WNK1 WSB1 XKR7 ZNF638

Column: mmc8.xlsx-Sheet1-Unnamed_45
Genes (10): ACTB AMIGO2 ANAPC13 CPE GABRB3 GNS IFNAR1 MIF PSMD10 RGL2

Column: mmc8.xlsx-Sheet1-Unnamed_46
Genes (22): ATP6V1A C18orf32 CLU COX16 EIF1B ELL2 ESD GINM1 HADHB HSD17B4 LIPA MMGT1 MT-CO2 NCKAP1 PFDN5 PRRC2A PSMB4 RNF7 SERINC1 SLC36A4 TM9SF2 TMA7

Column: mmc8.xlsx-Sheet1-Unnamed_47
Genes (54): ACTR10 ARGLU1 ARHGEF10L ARID3A ARL6IP4 ATP6AP2 BEX3 CCNL2 CCT6A CEBPZOS COA3 EIF1 EIF3L EIF4A2 ENO2 EPCAM ERLEC1 FOXP4 FUNDC1 FUS GOLM2 GRIPAP1 HSP90B1 ITFG1 KIF12 LAMP2 LAPTM4A LENG8 LINGO1 LLGL2 MORF4L2 NDFIP1 NDUFA5 OCIAD1 PDIA3 PFN2 PJA2 PRAF2 PRDX4 PRKAR1A PTMS RABGGTB RCN1 RNF11 RTRAF SCARB2 SCD SRPRA SSR3 TSPAN3 TUBA1B TUSC3 UBE2R2 UFM1

Column: mmc8.xlsx-Sheet1-Unnamed_48
Genes (62): ABCC8 ACVR1C AMPD2 BEX1 BRD3 CAPZA2 CC2D1B CLASRP CNPPD1 COX7A2 CSTB CYP51A1 DBNL DPH3 DSTN EPS8L2 FAM193B FAM3C FDFT1 FLYWCH2 GALNT1 GCG GFPT1 GIPR HSPA1B HSPA4 LMAN1 MED25 MEST MINDY2 MLXIPL MYO9B NKX2-2 NME1 NME2 NOVA2 NRXN1 NUCB2 PCGF3 PILRB PNPLA7 PRPS1 PSMA2 RAB1A RASGEF1B RPN2 RTN4RL1 SAFB2 SLC25A1 SSX2IP TBL1X TCEAL8 TIGD5 TMEM132A TMEM178B TSPAN7 TTC39A TUBA4A UFC1 UQCR11 UQCRFS1 ZNF655

Column: mmc8.xlsx-Sheet1-Unnamed_49
Genes (322): ABCA7 ACIN1 ACTR1B ADGRL1 AGPAT1 AKIRIN1 ALPK3 ALYREF ANKLE2 ANKRD10 ANKRD11 ANKRD13D ANO9 AP3D1 APLP1 ARID1B ARL6IP1 ARL6IP5 ARPP19 ARRDC4 ARVCF ARX ASAH1 ATN1 ATP2A3 ATP5IF1 ATP5MK ATP5PD ATP6V0E1 ATRAID BACE1 BCAM BMPR1A BSG BTBD2 BTG2 C1GALT1 CADPS CALM2 CALM3 CAMSAP3 CAMTA2 CAND1 CAPN1 CBFA2T2 CBX4 CDC50A CDCP1 CDH2 CELF3 CELSR3 CFL1 CHERP CHGB CHPF2 CHST9 CLIP2 CLSTN3 CMTM6 CNBP COL27A1 COL6A1 COL6A2 COMMD6 COX6C COX7A2L CPD CSDE1 CST3 CTSD CYB5R3 CYCS DCAF7 DCAF8 DEAF1 DENND4B DICER1 DLG5 DNM2 DPH7 DPP7 DRAP1 DVL1 DVL3 ECH1 ECHDC2 EEF1A2 EGFL7 EGR1 EIF2S3 EIF4E ELF3 ELOB ERO1B FAM199X FAM50A FASN FBRS FBRSL1 FBXO2 FBXW7 FOS FOSB FOXK1 FTL FURIN GAMT GIT1 GLS GNAI1 GNAO1 GNAZ GNG10 GOLGA3 GPATCH2L GSK3B GSTA4 HAPSTR1 HDGF HID1 HINT1 HSBP1 HSPD1 IARS2 IER2 INPPL1 IQSEC1 ITM2C ITPK1 JAZF1 JUNB JUND KCTD12 KDELR2 KIF1A KIFC3 KLHL15 KMT2D L1CAM LAMTOR3 LDHB LGALS3BP LRATD1 LRPAP1 LRRC10B LRRC4B LUC7L3 LY6H LZTS2 MAGED2 MAN2A2 MAPK1IP1L MAPK6 MAPRE1 MARCKSL1 MBTPS2 MCF2L MCFD2 METTL9 MEX3D MICOS10 MIMS2 MMP24OS MOB1B MOCS2 MPC2 MRFAP1L1 MT-ND5 MTCH1 MTCL2 MUS81 MXD4 MYH14 NAA20 NBEAL2 NCOR2 NDST1 NDUFA13 NDUFB4 NECTIN2 NECTIN3 NFE2L1 NHSL3 NIBAN2 NOAZFP NOP53 NPDC1 NPHS1 NRCAM NSA2 NUCB1 NUDC OTUB1 OXCT1 P4HA2 PABPC1L PBXIP1 PCED1A PCSK1N PDE3B PEBP1 PHC2 PHF12 PHF2 PI4KA PIGQ PIGX PKN1 PLD3 PLPPR5 PNRC1 POGZ PPL PPP1R9B PPP3R1 PRDX2 PROC PSAP PSMC2 PSMG2 PTPRN R3HDM4 RAB10 RAB11A RAB4A RAD23A RAP1A RAP1GAP2 RAP2B RBM39 RBM47 RBM6 RFK RFX6 RLIM RNF128 ROMO1 RRBP1 RTN4RL2 SAFB SAP18 SC5D SCAMP5 SCFD1 SCG3 SCOC SDF4 SEC11A SEC11C SERF2 SERPINI1 SEZ6L2 SF3B3 SGPP2 SH3GLB1 SH3YL1 SLC22A17 SLC25A33 SLC25A46 SLC29A4 SLC35F5 SLC38A10 SLC8A2 SMARCB1 SMIM19 SNX1 SPG7 SPINDOC SPOCK3 SPOPL SPPL2B SPTLC2 SPTSSB SRCAP SRF SRP9 SRSF3 STK11 STMP1 STRIP1 SUGP2 SYMPK SYT7 TAF13 TAF9 TBC1D9B TCF25 TCP1 TCTN1 TDP2 TGOLN2 TMEM129 TMEM175 TMEM37 TMEM59 TMTC1 TOB1 TPD52L2 TSC22D1 TSPAN6 TSPYL4 TTR TXNIP TZMP1 UBR4 UBXN6 UNC13A UNC5C USF2 VBP1 VIL1 WASL WFS1 XIAP YIPF3 YIPF6 YTHDF3 ZC3H7B ZFP36 ZKSCAN1 ZNF516 ZNF821

Column: mmc8.xlsx-Sheet1-Unnamed_50
Genes (18): ACTG1 APLP2 ATP5F1B ATP5ME CUL3 CXXC5 DYNC1I2 HACD3 LAPTM4B LBR LTAP1 MAN2A1 MT-CO1 PCMT1 PPIB PSIP1 TERF2IP TUBGCP6

Column: mmc9.xlsx-Sheet1-Table_1_List_of_log2_Fold_Change_FC_for_unique_α_cell_DEGs_depicted_in_Figure_3F_heatmap
Genes (1148): AAMP ABCA2 ABCA3 ABCA7 ABCD3 ABCG1 ABHD12 ABHD14A ACAA1 ACBD5 ACD ACE ACHE ACIN1 ACO1 ACTB ACTN1 ACTR1B ADD3 ADGRG1 ADGRL1 ADIPOR1 ADPRS ADRM1 AFF1 AFF4 AGA AGAP1 AGFG1 AGPAT1 AGT AHR AIG1 AKAIN1 AKAP11 AKIRIN1 ALDH1A1 ALDH2 ALDH3A2 ALPK3 ALYREF AMACR ANAPC16 ANKLE2 ANKRD10 ANKRD11 ANKRD13D ANKS1A ANO9 ANXA10 AP1B1 AP1M1 AP2A2 AP3B1 AP3D1 APH1A APLP1 APOBEC3F APPL2 ARAF ARF1 ARF4 ARF6 ARFGAP1 ARFGAP2 ARFGAP3 ARFGEF2 ARFGEF3 ARID1B ARID3B ARL15 ARL2 ARL5B ARL6IP1 ARL6IP4 ARL6IP5 ARL8A ARMCX2 ARPP19 ARRDC3 ARRDC4 ARVCF ARX ASAH1 ASAP1 ASB1 ASPH ATF3 ATF4 ATF7IP ATN1 ATOX1 ATP1B1 ATP2A3 ATP5IF1 ATP5MK ATP5PD ATP5PF ATP6AP1 ATP6V0E1 ATP6V1D ATP9A ATRAID AURKAIP1 BACC1 BACE1 BAK1 BAZ2A BAZ2B BCAM BCAR1 BCAR3 BCL2L1 BCL2L2 BCL6 BCL7A BCL7B BCL7C BCL9 BICDL1 BIK BKGD BLTP2 BMERB1 BMF BMP5 BMPR1A BRD2 BRI3 BRMS1 BSDC1 BSG BSN BTBD2 BTG2 C11orf58 C12orf75 C14orf132 C1GALT1 C1orf122 C3orf52 C6orf120 CADM4 CADPS CALCOCO2 CALM1 CALM2 CALM3 CAMK2N1 CAMSAP3 CAMTA2 CAND1 CAPN1 CAPNS1 CAPZA2 CAPZB CARHSP1 CASK CBFA2T2 CBX4 CBX6 CCAR2 CCDC28B CCDC6 CCDC9 CCDC92 CCT6A CCT8 CD200 CD276 CD47 CD99L2 CDC34 CDC37 CDC42EP3 CDC50A CDCP1 CDH2 CDIP1 CDIPT CDK18 CDS2 CELF1 CELF3 CELSR3 CEP15 CEP20 CEP350 CEP63 CFL1 CGN CHCHD10 CHD2 CHD4 CHERP CHGB CHKA CHMP1B CHPF2 CHST9 CILK1 CKB CLASRP CLCN7 CLIP2 CLOCK CLPP CLPTM1 CLPTM1L CLSTN1 CLSTN2 CLSTN3 CMIP CMTM3 CMTM6 CNBP CNIH1 CNIH2 CNPPD1 CNPY3 COA4 COL27A1 COL4A5 COL6A1 COL6A2 COMMD6 COMMD9 COQ9 COX10 COX4I1 COX7A2L COXFA4L3 CPD CPEB2 CPQ CPSF2 CREBBP CRK CRYBA2 CRYZ CSDE1 CSRP1 CST3 CTBP2 CTBS CTDSP1 CTNNBIP1 CTNND1 CTNND2 CTSD CTSZ CXCL16 CYB561 CYB5A CYB5B CYB5R3 CYCS CYTH3 DAB2IP DAGLA DAP DCAF5 DCAF7 DCP1A DCTN1 DDAH1 DDRGK1 DDX23 DEAF1 DENND4B DHCR7 DICER1 DKK3 DLG5 DMWD DNAJA3 DNAJC5 DNALI1 DNASE1L1 DNASE2 DNTTIP1 DOCK6 DOK6 DPF2 DPH7 DPP4 DPP7 DRAM2 DRAP1 DSG2 DSP DTX3 DUSP1 DUSP10 DUSP26 DVL1 DVL3 DYNC1H1 DYNLL2 DYNLT1 E2F4 ECH1 ECHDC2 ECHS1 ECSIT EDEM2 EEF1A2 EEF1G EFR3A EGFL7 EGR1 EIF2S3 EIF4A2 EIF4E EIF6 ELAPOR1 ELF3 ELFN2 ELK4 ELOA ELOB EMC9 EP300 EPS8L2 ERBB3 ERG28 ERGIC2 ERGIC3 ERO1B ERP44 ERRFI1 ESD ESYT1 ETS2 EVA1B EWSR1 EZR F10 FADS1 FAM171A2 FAM174B FAM177A1 FAM193A FAM199X FAM219A FAM222A FAM234A FAM50A FAM53C FARP1 FARSA FASN FBLN7 FBRS FBRSL1 FBXL15 FBXO2 FBXW7 FGD4 FGFR2 FLCN FLOT2 FLYWCH2 FNIP2 FOS FOSB FOXA1 FOXA2 FOXP1 FOXP4 FTH1 FTL FURIN FXR1 FXYD3 G3BP2 GAMT GBA1 GCG GGA2 GIGYF1 GIT1 GLA GLRA3 GLS GLUD1 GLUL GLYATL1 GMDS GMPPB GNA11 GNAI1 GNAO1 GNAZ GNG10 GNG4 GNL3 GOLGA3 GOLT1A GOPC GPATCH2L GPBP1L1 GPKOW GPR142 GPRASP1 GPRC5C GPRIN1 GSK3B GSN GSTA4 GSTK1 GSTO1 GSTP1 GTF2A2 GTF2F1 GTPBP6 GUK1 H1-0 H1-10 H1-2 H2BC21 HAGH HAGHL HAPSTR1 HCFC1R1 HDGF HDGFL3 HEPACAM2 HES1 HES4 HEXIM1 HID1 HINT1 HIRA HMG20A HMGCS1 HNF4A HNRNPA3 HNRNPDL HOPX HSBP1 HSD17B10 HSP90AB1 HSPD1 HTATIP2 HYAL2 IARS2 ID1 ID3 ID4 IDUA IER2 IFITM2 IGF2BP2 IGFBP3 IGSF8 ILF2 ILF3 INPPL1 IP6K1 IQSEC1 IRF2BP1 IRF2BP2 IRX1 IRX2 ISG20 ITGB5 ITM2C ITPK1 JAZF1 JPT2 JUN JUNB JUND JUP KANSL1 KANSL3 KCMF1 KCTD12 KCTD16 KCTD2 KDELR2 KDM2A KDM4B KDM4C KDM5C KDM6B KHSRP KIAA0513 KIF1A KIF5B KIFC3 KLF4 KLHDC2 KLHL15 KLHL36 KMT2D KTN1 L1CAM LAMP1 LAMTOR3 LASP1 LATS1 LCLAT1 LDB1 LDHB LEMD2 LENG8 LEPR LGALS3BP LGALSL LIMD1 LIN7B LLGL1 LLGL2 LMAN2 LONP1 LOXL4 LPCAT1 LPIN2 LRATD1 LRCH4 LRIF1 LRIG1 LRIG3 LRP10 LRP11 LRPAP1 LRRC10B LRRC4B LRSAM1 LSS LUC7L2 LUC7L3 LURAP1L LY6H LZTS2 MACROH2A2 MAD2L1BP MAF MAGED2 MAL2 MAML1 MAN1A1 MAN2A2 MAN2B2 MANF MAOA MAP2K7 MAP3K15 MAP4 MAP6 MAPK1IP1L MAPK3 MAPK6 MAPK8IP1 MAPK8IP3 MAPRE1 MARCHF6 MARCKSL1 MAT2A MAX MBTPS2 MCF2L MCFD2 MCOLN1 MDH2 MDM4 MED1 METTL26 METTL9 MEX3C MEX3D MFAP2 MGAT4B MICOS10 MID1IP1 MIMS2 MINPP1 MITF MKNK2 MLF2 MLXIPL MMGT1 MMP24OS MMUT MOB1B MOCS2 MOGS MOV10 MPC2 MPDU1 MPRIP MRFAP1L1 MROH1 MSANTD4 MSI2 MT-ATP6 MT-CO3 MT-CYB MT-ND3 MT-ND4L MT-ND5 MTCH1 MTCL2 MTDH MTFR1L MTG1 MTHFR MTOR MTSS2 MUC3A MUL1 MUS81 MVB12B MVK MXD4 MXRA7 MYG1 MYH10 MYH14 MYO16 MYO1D NAA20 NAA60 NADK NALF2 NAT14 NAV1 NBEAL2 NBR1 NCALD NCAM1 NCKAP5L NCOR1 NCOR2 NDFIP1 NDST1 NDUFA13 NDUFB4 NDUFS4 NDUFV1 NDUFV3 NECAP1 NECTIN1 NECTIN2 NECTIN3 NEFM NEGR1 NEUROD1 NFATC4 NFE2L1 NFE2L2 NFU1 NGDN NHSL3 NIBAN2 NINJ1 NKIRAS2 NLGN2 NNT NOAZFP NOL4L NOP14 NOP53 NOVA2 NPDC1 NPHS1 NPLOC4 NR1D2 NR2C2 NR2F6 NRBP1 NRCAM NREP NSA2 NSD1 NSDHL NSF NSG2 NSMCE3 NUCB1 NUDC NUDCD3 NUMA1 OBSL1 OCLN OGFOD3 OTUB1 OXCT1 P2RX4 P3H3 P4HA2 P4HB PABPC1L PAK2 PAK6 PALLD PBX1 PBXIP1 PCBD1 PCDH17 PCED1A PCGF3 PCGF5 PCNT PCSK1N PDE3B PDE4D PDIA3 PDK3 PDLIM4 PDXK PDZD2 PDZRN3 PEA15 PEBP1 PEX19 PFN2 PGAP3 PHC2 PHF1 PHF12 PHF2 PI4KA PIGQ PIGS PIGT PIGX PIK3AP1 PIP4K2B PITPNA PKIG PKN1 PLCB1 PLCB4 PLD3 PLEKHA1 PLEKHG6 PLEKHM2 PLIN3 PLPP3 PLPPR5 PLXND1 PMF1 PNRC1 PNRC2 POFUT1 POFUT2 POGK POGZ POLDIP3 POLR2A POM121 POMGNT1 POR PPIC PPL PPP1CB PPP1R15B PPP1R37 PPP1R9B PPP3R1 PPP4C PRADC1 PRCC PRDX2 PRDX4 PRDX5 PRDX6 PRKCE PRKD1 PROC PRPF19 PRPF31 PRPF38A PRRC2A PRSS8 PSAP PSMA4 PSMA7 PSMC2 PSMC4 PSMD13 PSMD7 PSMF1 PSMG2 PSPC1 PTGES2 PTK2B PTPA PTPN1 PTPN23 PTPRN PUM1 PWWP2A PXK QPRT QRICH1 QSOX1 R3HDM4 RAB10 RAB11A RAB13 RAB17 RAB26 RAB4A RAD23A RANGAP1 RAP1A RAP1GAP2 RAP2B RAP2C RASD1 RASGRF1 RAVER1 RBM10 RBM39 RBM42 RBM47 RBM6 RBP1 RDH11 REC8 REEP2 RELL1 RELN RENBP RETREG2 RFK RFX6 RGL3 RGS3 RGS4 RHOB RHOG RLIM RMND5B RNF10 RNF113A RNF114 RNF128 RNF31 RNF4 RNF40 RNF44 RNF8 RNPEP RNPS1 ROCK2 ROMO1 RRBP1 RRP36 RTF1 RTN3 RTN4RL2 RUFY3 RYR1 S1PR2 SACK1B SACK1F SAE1 SAFB SAP18 SAP30BP SARM1 SAT1 SAT2 SC5D SCAMP2 SCAMP5 SCD SCFD1 SCG2 SCG3 SCMH1 SCN3B SCOC SCP2 SCRIB SDF4 SDHB SEC11A SEC11C SEC14L1 SEC24C SEC62 SECISBP2 SELENOK SEPTIN8 SERF2 SERPINA10 SERPINE2 SERPING1 SERPINH1 SERPINI1 SERTAD2 SESN3 SETBP1 SEZ6L2 SF3A2 SF3B3 SFXN1 SGPP2 SGSM3 SGTA SH3BP5L SH3GLB1 SH3RF1 SH3RF2 SH3YL1 SHB SHC1 SHC2 SHISA5 SIN3A SLC22A17 SLC25A11 SLC25A33 SLC25A39 SLC25A46 SLC25A5 SLC26A11 SLC29A1 SLC29A4 SLC35B1 SLC35E1 SLC35F5 SLC35F6 SLC35G2 SLC38A10 SLC3A2 SLC41A3 SLC43A3 SLC7A8 SLC8A2 SMAD2 SMARCA2 SMARCB1 SMARCD1 SMCR8 SMIM19 SMIM30 SMTN SND1 SNRPC SNX1 SNX6 SOS2 SOX13 SPATC1L SPECC1L SPG7 SPINDOC SPINT1 SPOCK3 SPOPL SPPL2B SPRYD3 SPTBN2 SPTLC2 SPTSSB SRCAP SREBF2 SRF SRP68 SRP9 SRPRA SRSF3 SSR2 SSTR2 ST14 ST6GALNAC6 STAP2 STARD10 STK11 STMP1 STRIP1 STRN4 STX1A STXBP1 SUGP2 SUN2 SUSD6 SYMPK SYP SYPL1 SYT4 SYT7 SYVN1 SZRD1 TACC2 TAF10 TAF13 TAF9 TASOR TBC1D17 TBC1D9B TBCC TCEAL3 TCN2 TCP1 TCTN1 TDG TDP2 TENT5C TERF2IP TESK1 TFE3 TGFBR2 TGOLN2 THAP11 THUMPD1 TIMM9 TIMP2 TIPARP TM2D3 TM4SF4 TM9SF1 TM9SF2 TM9SF4 TMA7 TMBIM4 TMED1 TMED5 TMED9 TMEM11 TMEM123 TMEM129 TMEM130 TMEM167B TMEM175 TMEM178B TMEM179B TMEM185A TMEM248 TMEM256 TMEM259 TMEM37 TMEM50B TMEM59 TMEM63C TMEM68 TMEM8B TMEM9 TMTC1 TMUB1 TMX1 TNR TNRC6A TOB1 TP53INP1 TPD52L2 TPM1 TPP1 TRAF4 TRAK1 TRIM24 TRIM26 TRIM27 TRIR TSC22D1 TSHZ2 TSPAN6 TSPAN7 TSPYL1 TSPYL4 TTC14 TTC3 TTR TUBA1B TUBB2A TUBGCP2 TUFT1 TUSC3 TXNDC11 TXNDC15 TXNIP TZMP1 UBAP1 UBE2G2 UBE2H UBE2O UBL3 UBR4 UBXN1 UBXN2A UBXN6 UCK1 UCP2 UNC13A UNC5C UNC80 USF2 USP16 USP22 USP34 UTP6 VAMP2 VBP1 VEGFA VEGFB VHL VIL1 VMA12 VMP1 VPS25 VPS28 VPS39 VPS4A VPS52 VSTM2L VTA1 VWA5B2 WASHC4 WASL WDR74 WDR82 WEE1 WFS1 WIPF2 WNK1 XIAP XKR7 YEATS2 YIPF3 YIPF6 YJU2 YPEL5 YTHDF3 YWHAG YY1AP1 ZBTB10 ZBTB20 ZBTB4 ZC3H7B ZCCHC3 ZFAND3 ZFP36 ZFP36L2 ZFTA ZKSCAN1 ZMIZ2 ZNF264 ZNF516 ZNF592 ZNF609 ZNF821
